Paper: PMC10940018 (part 3 of 8)
Gene lists read by software from the paper's tables and supplementary files (Rummagene). Names were converted to human gene symbols, whatever the organism studied; row order is not kept.

Column: mmc2.xlsx-Table_S5-Unnamed_21
Genes (2325): A1BG A1CF AAGAB AARS2 ABCB5 ABCB8 ABHD11 ABHD12B ABHD15 ABHD4 ABI3 ABITRAM ACAA2 ACADSB ACE ACE2 ACOD1 ACOT4 ACOX3 ACSF2 ACSS1 ACSS2 ACTL10 ACTR3C ACTRT2 ACVRL1 ADAD1 ADAM20 ADAM29 ADAMTS10 ADAMTS15 ADAMTS18 ADAMTS5 ADAMTS6 ADAMTSL4 ADGRF1 ADGRF4 ADGRG3 ADH6 ADIRF ADM5 ADPGK ADPRHL1 ADRA1B ADRB3 AFF2 AGER AGMAT AGO1 AGR2 AGR3 AIG1 AIM2 AK8 AKNAD1 AKT1S1 ALB ALDH1B1 ALG10 ALG14 ALG2 ALKBH7 ALKBH8 ALPK1 ALPP ALS2CL ANGPT4 ANGPTL3 ANKRD16 ANKRD23 ANKS3 ANKS4B ANO2 ANO7 ANO8 ANXA9 AP1AR AP1M2 AP1S2 AP5S1 APAF1 APBB1IP APCS APLN APOA5 APOC2 APOH APOL4 APOM AQP2 AQP8 AQP9 ARHGAP11B ARHGAP23 ARHGAP24 ARHGAP25 ARHGAP28 ARHGAP30 ARHGEF15 ARHGEF25 ARHGEF26 ARHGEF37 ARHGEF5 ARL4A ARMC12 ARMC3 ARMC6 ARMC7 ARMH1 ARPC4 ARPIN ARSB ARSD ARV1 AS3MT ASAH2B ASB4 ASB5 ASCL2 ASCL3 ASCL5 ASF1B ASMT ASPDH ATAD3B ATAD5 ATF7 ATOH8 ATP1B4 ATP6V0A4 ATXN1L ATXN3L AUH AURKA AVPR1A AXIN2 B2M B3GNT8 B4GALNT1 B4GALNT3 B4GALT1 BAG2 BAIAP2L1 BAIAP2L2 BANK1 BARD1 BARHL1 BBS4 BCL11B BCL2L10 BCL2L12 BCL2L14 BCL6B BCORL1 BDKRB2 BEND3 BEST3 BFSP2 BICDL2 BLACAT1 BLOC1S2 BLOC1S4 BMP1 BMP2 BMP8B BNC2 BNIP1 BORA BPIFA3 BPY2 BPY2B BPY2C BRMS1 BRMS1L BSPRY BTG2 BTLA BTN3A2 BTN3A3 C10orf143 C10orf53 C10orf62 C10orf88 C11orf86 C12orf42 C12orf43 C16orf78 C17orf58 C17orf67 C19orf25 C19orf44 C19orf81 C1GALT1C1L C1QA C1QC C1QTNF5 C1QTNF7 C1orf105 C1orf116 C1orf162 C1orf226 C1orf56 C1orf94 C20orf141 C20orf144 C20orf173 C20orf96 C2orf68 C2orf81 C3orf18 C3orf49 C3orf70 C4BPA C4orf17 C4orf46 C6 C6orf163 C8A C8orf88 C9orf152 CA1 CA12 CA13 CA14 CA5A CA5B CABLES2 CABP5 CABP7 CACFD1 CACNA1G CACNA1S CACNA2D4 CACNG1 CALCOCO1 CALHM5 CALHM6 CALU CAMSAP3 CAPN12 CAPN8 CAPSL CARD6 CARMIL3 CASKIN2 CASP10 CASP14 CASP5 CASR CASTOR2 CATSPERE CBLC CBLN3 CBLN4 CBX1 CC2D2B CCBE1 CCDC120 CCDC126 CCDC127 CCDC142 CCDC148 CCDC163 CCDC169-SOHLH2 CCDC170 CCDC171 CCDC174 CCDC175 CCDC182 CCDC191 CCDC42 CCDC43 CCDC50 CCDC61 CCDC62 CCDC63 CCDC70 CCDC8 CCDC80 CCDC88C CCDC97 CCER1 CCL13 CCL26 CCL28 CCNB2 CCNO CCR4 CD160 CD19 CD1A CD1B CD209 CD226 CD247 CD27 CD274 CD276 CD300A CD4 CD40LG CD48 CD5 CD7 CD74 CD84 CD96 CDC25C CDC42EP3 CDC45 CDC5L CDCA2 CDCA5 CDH17 CDH6 CDIN1 CDK12 CDK15 CDK2 CDK3 CDKL1 CDRT15 CDRT15L2 CDX1 CEACAM19 CEACAM21 CEACAM3 CELA1 CENPH CEP128 CEP152 CEP250 CEP55 CEP78 CEP85 CEP97 CER1 CES3 CFAP100 CFAP107 CFAP184 CFAP210 CFAP221 CFAP276 CFAP300 CFAP418 CFAP69 CFAP73 CFAP74 CFAP91 CFAP96 CFAP97D1 CFC1 CFHR4 CHAC1 CHAD CHI3L1 CHI3L2 CHIA CHMP4C CHODL CHRM2 CHRNA2 CHRNA4 CHRNA6 CHRNB1 CHRNB3 CHST13 CHST14 CHST5 CIB2 CIB4 CILP CIMAP1B CIMAP1D CIMIP1 CIMIP2B CISH CITED4 CKAP2L CLDN10 CLDN11 CLDN5 CLDN7 CLEC14A CLEC2D CLEC3A CLEC4E CLEC4M CLEC5A CLIC2 CLIC5 CLK2 CLN5 CLPB CLPX CLRN3 CLSPN CMIP CMTM2 CMTM7 CMYA5 CNGB3 CNN2 CNN3 CNOT10 CNPY4 CNR2 CNTLN COL10A1 COL4A4 COL4A6 COL6A6 COPS7B COPS9 COQ10A COQ8B CORIN COX15 COX18 COX7A1 CPED1 CPLX1 CPLX2 CPN1 CPNE7 CPNE8 CPXM1 CPXM2 CR1L CRB2 CRB3 CREB3L3 CRIP3 CRLF3 CRYBG2 CSDC2 CSF2RB CSGALNACT2 CSKMT CST5 CST9 CST9L CSTA CSTF1 CTDSPL2 CTHRC1 CTLA4 CTSE CTSV CTXND1 CUL7 CWC15 CXCL9 CXCR6 CXXC4 CXorf38 CYB561A3 CYLC1 CYLC2 CYP2A6 CYP2B6 CYP2D7 CYP2F1 CYP3A5 CYP4A22 CYP4Z1 CYP8B1 CYREN CYYR1 DAPL1 DARS2 DAW1 DAZL DBR1 DCAF13 DCAF15 DCANP1 DCDC2B DCP1A DCPS DCSTAMP DCTPP1 DCUN1D3 DDX19B DDX54 DEFA3 DEFA5 DEFB118 DEFB119 DEFB121 DEFB123 DELE1 DENND11 DENND2C DENND6B DEPDC1 DERL2 DERL3 DESI2 DFFA DHRS9 DHX32 DIAPH1 DIPK2B DISP2 DISP3 DLK1 DLL3 DMAC2 DMAC2L DMRT2 DMWD DNAAF10 DNAAF6 DNAH10 DNAH12 DNAH14 DNAI3 DNAJC14 DNAJC21 DNAJC22 DNAJC5B DNMT3L DOK3 DOLPP1 DPH5 DPPA4 DPYSL5 DQX1 DRD2 DSC3 DSCC1 DTWD1 DTWD2 DTX1 DUOXA1 DUSP23 DUSP4 DYNLRB2 E2F1 E2F2 E2F4 E2F7 EARS2 EBF2 ECHDC3 ECRG4 ECT2 EDC3 EDDM13 EDN1 EEF1AKMT1 EFCAB10 EGFL6 EGFLAM EGLN3 EGR4 EHF EIF2AK2 EIF2S3B ELFN1 ELL3 ELMOD2 ELMOD3 ELOA ELP6 ELSPBP1 EMB EMCN EME1 EMILIN2 EMILIN3 EML4 EMP2 EN2 ENAM ENDOU ENGASE ENHO ENKUR ENPP7 ENTPD3 EP400 EPB42 EPHA8 EPM2A EPOR EPSTI1 ERAP2 ERBB2 ERCC6 ERH ERI1 ERICH4 ERLN ERMN ERN2 ESPL1 ESRP1 ESRRB ETFDH ETFRF1 ETNPPL ETS1 ETV6 EVA1A EVA1C EVC EVI5L EVX1 EXD2 EXD3 EXO1 EXOSC3 EYA3 F2RL2 FABP7 FAM107B FAM110A FAM120B FAM131C FAM167B FAM178B FAM181B FAM20A FAM217A FAM222A FAM24A FAM3D FAM47C FAM78A FAM81B FAM86B1 FAM90A1 FAM9C FANCC FANCI FANCM FANK1 FATE1 FBLIM1 FBLN7 FBXL22 FBXO27 FBXO32 FBXO4 FBXO42 FBXO5 FBXW10 FCAMR FCAR FCHSD1 FCMR FCN3 FCRL2 FCRL3 FCRLA FCRLB FDCSP FDX1 FDX2 FDXACB1 FEM1A FEZF2 FGB FGD3 FGD4 FGF10 FGF19 FGF23 FGF4 FGF6 FGFBP1 FGFR1 FIZ1 FKBP14 FKBP7 FLI1 FLYWCH1 FMO1 FMO2 FOXA3 FOXB1 FOXP3 FOXP4 FPGT FPR3 FREM1 FRMD7 FRMPD4 FSCB FSIP2 FUT2 FXYD1 FYB1 FYB2 FZD2 FZD8 G6PC3 GALM GALNT14 GALNT15 GALP GALR1 GAREM2 GAS2L3 GATA2 GATA5 GATAD2A GATB GBA3 GBGT1 GBP1 GBP3 GCG GCNT2 GCSAM GDF11 GDF3 GEMIN2 GEMIN7 GEMIN8 GEN1 GFI1B GGCX GGN GGT1 GHDC GHSR GIGYF1 GIMAP1-GIMAP5 GIMAP5 GINS4 GIP GJA5 GJA9 GJB6 GK5 GKN2 GLDC GLDN GLIPR1 GLIPR1L1 GLOD5 GLRA2 GLRX GLT1D1 GLTP GLYAT GLYATL1 GLYCTK GMEB1 GMPPB GNLY GPATCH2 GPBP1L1 GPC6 GPHA2 GPR108 GPR137 GPR15 GPR155 GPR156 GPR160 GPR173 GPR174 GPR35 GPR50 GPR55 GPR61 GPRC5A GPRC5C GPRC5D GPSM3 GPX5 GRAP2 GRPEL2 GRPR GSDMC GSTA1 GSTT4 GSX1 GTF2A1L GTSF1 GTSF1L GUCA1B GUCA1C GYPA GYPB GZMB GZMH GZMK GZMM H1-3 H1-7 H2AC25 H2AJ H2AP H2BC14 H2BC5 H2BW2 H4C7 HACD3 HACD4 HADH HAO2 HAPLN1 HAPLN3 HARBI1 HAS2 HAS3 HASPIN HAUS5 HBA1 HBA2 HBB HBD HBE1 HBG2 HCAR3 HCN3 HDAC7 HDGFL1 HEATR1 HELLS HES7 HEXIM2 HEYL HHATL HIF1AN HJURP HJV HK2 HKDC1 HLA-A HLA-B HLA-C HLA-DMB HLA-DOB HLA-DRA HLA-E HLA-F HLA-G HMGCL HMHB1 HNF1A HOMEZ HORMAD2 HOXA2 HOXC10 HOXC11 HOXC5 HOXD10 HPD HPS6 HPSE2 HPX HS3ST3A1 HS3ST5 HSFX4 HSFY1 HSFY2 HSPA14 HSPB6 HTD2 HTRA3 HVCN1 HYKK ICE2 ICOSLG IFFO1 IFFO2 IFI27 IFIT1 IFIT2 IFIT3 IFIT5 IFITM1 IFITM2 IFNA1 IFNLR1 IFT172 IFT22 IFT88 IGDCC3 IGFBP3 IGFBPL1 IGFL2 IGHMBP2 IGLON5 IGSF5 IKBIP IKBKB IKBKE IKZF1 IL12A IL16 IL17C IL17RC IL1B IL20 IL20RB IL22RA2 IL2RA IL2RG IL31RA IL37 IL38 IL3RA ILDR1 IMMP2L IMPG2 INIP INO80 INPP5E INPP5J INSL3 INSL4 INSL5 INTS8 IPMK IPO11 IQCF5 IQGAP3 IRF1 IRF4 IRF9 IRGQ ISG15 ISM1 ISM2 ISY1 ITGA2 ITGAM ITGB7 ITIH3 ITIH6 ITK IYD JAZF1 JKAMP JMJD1C JMJD6 KAT14 KATNIP KBTBD8 KCNC4 KCNE1 KCNJ11 KCNJ15 KCNJ2 KCNJ8 KCNK17 KCNK3 KCNMB2 KCNRG KCNU1 KCP KCTD19 KCTD3 KDELR3 KDM4B KDM4D KDM7A KDM8 KHDC3L KIAA0040 KIAA1210 KIAA1755 KIF25 KIF2B KIF3B KIR2DL1 KIR2DS4 KLB KLC4 KLF15 KLF16 KLF8 KLHL13 KLHL15 KLHL18 KLHL35 KLHL36 KLK12 KLK14 KLK15 KLK2 KLK3 KLK4 KLK9 KLLN KMT5A KMT5C KNOP1 KNTC1 KRABD3 KRR1 KRT25 KRT34 KRT6A KRT6B KRT71 KRT73 KRT75 KRT76 KRT81 KRT82 KRT84 KRTAP1-5 KRTAP17-1 KRTAP19-3 KRTAP2-2 KRTAP3-1 KRTAP4-1 KRTAP4-2 KRTAP4-5 KRTAP4-6 KRTAP5-9 KRTAP9-3 KRTAP9-4 KRTAP9-8 KXD1 KYAT1 L3MBTL2 LAIR2 LAMB4 LAMP3 LAMTOR1 LANCL3 LAP3 LARGE2 LARP4 LATS1 LCA5 LCN10 LCT LDAF1 LDHAL6B LDHC LDLRAD2 LDLRAP1 LECT2 LEMD1 LENG1 LGALS12 LGALS14 LGALS16 LGALS3 LGALS8 LGR6 LHX4 LIAT1 LILRA1 LILRB2 LIMA1 LIMS1 LINGO3 LINS1 LIX1 LMAN1L LMLN LMOD1 LOC100533997 LOC100996750 LOC102723475 LOC112267881 LOC728743 LOXHD1 LOXL3 LPA LPIN3 LRATD2 LRCH2 LRFN1 LRG1 LRMDA LRR1 LRRC14B LRRC17 LRRC39 LRRC3B LRRC4 LRRC42 LRRC55 LRRC73 LRRC74A LRRC75A LRRC75B LRRIQ3 LTBP2 LTV1 LUM LURAP1 LUZP4 LVRN LY6G6C LY6G6F LY9 LYG1 LYLDT1 LYPD4 LYPD5 LYPD6 LYRM2 LYSMD1 LYZL6 LZIC MACC1 MACF1 MAD2L2 MAGEB4 MAGEC1 MAGEL2 MAGOHB MAJIN MAMDC4 MAOA MAP1LC3A MAP3K13 MAP3K7CL MAP4K1 MAPDA MAPK14 MAPK15 MAPK7 MAPKAPK3 MARCHF3 MARCHF9 MARS2 MARVELD1 MARVELD2 MARVELD3 MAS1L MASP1 MATN3 MAU2 MB MBD6 MCHR2 MCM8 MCTP2 MCTS1 MCU MDH1B MECR MED17 MED19 MED20 MED30 MED6 MEDAG MEFV MEIOB METAP1D METTL13 METTL16 METTL17 MEX3A MFAP5 MFNG MFSD11 MFSD8 MGAT4C MICALL1 MICB MID1IP1 MID2 MIDEAS MIIP MIMS1 MINDY4B MISP MITF MIXL1 MKX MLANA MLXIP MMGT1 MMP17 MMP19 MMP24 MMP24OS MMP25 MMP28 MOB3C MON1A MOV10 MPEG1 MPL MPND MPZL2 MRGPRE MRGPRF MROH8 MRPL10 MRPL12 MRPL14 MRPL38 MRPL42 MRPL52 MRPL55 MRTO4 MS4A14 MS4A2 MS4A4A MS4A6A MS4A7 MSRB1 MSRB3 MST1 MT1G MT1X MT4 MTBP MTFP1 MTG1 MTHFS MTRF1L MTUS2 MUC12 MUC13 MUCL3 MUTYH MVK MX1 MYD88 MYH1 MYH7B MYL2 MYL5 MYLK2 MYMX MYO19 MYO3A MYO5C MYOC MYOCD MYORG MYOZ1 MYZAP MZF1 N4BP1 NAA50 NAALADL1 NABP1 NANOS3 NAPSA NARF NAT1 NAT16 NAT2 NAV2 NAXE NCR2 NDOR1 NDUFAF2 NEDD4 NEIL3 NEK10 NEMP2 NEURL2 NEUROD4 NEUROD6 NFATC2 NFATC3 NFKBID NFRKB NHSL1 NIBAN2 NICN1 NIP7 NIPAL1 NIPSNAP3B NKAIN4 NLGN2 NLN NLRC3 NLRC4 NLRC5 NLRP2B NLRX1 NMI NMNAT3 NMUR2 NNAT NOA1 NOBOX NODAL NOG NOL10 NOXO1 NOXRED1 NPAT NPC1L1 NPL NPM2 NPPA NQO1 NR1D1 NR1H3 NR1H4 NRAP NRAS NRK NRL NRP2 NSMCE2 NTM NTN1 NTNG1 NTSR2 NUDCD2 NUDT22 NUP62CL NUTM1 NUTM2B NUTM2E NXF3 NXPE3 NXPE4 NXPH3 NXT2 OAF OAS2 OCM2 ODAD2 ODF1 OGFOD2 OGG1 OLAH OLFML2A OLIG1 OMA1 OOEP OPALIN OPN5 OPTC OR10H1 OR10H3 OR10J1 OR14J1 OR1D5 OR1I1 OR2A7 OR2B3 OR2H1 OR2S2 OR51B2 OR51B4 OR51B5 OR51I2 OR51M1 OR52A1 OR7C1 OR7C2 OR8D2 ORC1 ORMDL2 OSM OST4 OTUB2 OTUD7B OTX2 OVCH1 OVGP1 OXNAD1 P2RX2 P2RY4 P2RY6 P3R3URF P4HA3 PABPC1L PAGE2B PALM3 PANX2 PAPPA PAQR5 PAQR8 PARD3 PARD3B PARD6B PARP10 PARP11 PARP14 PARVA PASD1 PATE1 PATE2 PATL2 PAWR PAX7 PBXIP1 PCDHB1 PCDHB12 PCDHB8 PCED1B PCP4L1 PCSK4 PCSK5 PDE10A PDE11A PDE3A PDE3B PDE5A PDE7A PDE7B PDGFA PDPN PDPR PDRG1 PDZD7 PDZD8 PEBP4 PENK PERM1 PEX14 PFAS PFKFB1 PFN4 PGA4 PGA5 PGAP2 PGBD3 PGR PHACTR3 PHAX PHETA2 PHF10 PHF19 PHF23 PHF6 PHF7 PHGR1 PHKA1 PHRF1 PI3 PIAS2 PID1 PIERCE2 PIGH PIGM PIP5K1A PIRT PKD1L2 PKDCC PKHD1 PKLR PKP1 PKP2 PLA2G12A PLA2G12B PLA2G2A PLA2G4F PLAAT4 PLAAT5 PLAC9 PLAU PLCD4 PLCH1 PLEKHA2 PLEKHA7 PLEKHF1 PLEKHF2 PLEKHG3 PLEKHG4 PLEKHG4B PLEKHM3 PLEKHS1 PLG PLGRKT PLIN4 PLPP5 PM20D1 PMFBP1 PMPCA PNCK PNLIPRP1 PNMA6F PNPLA5 POC1A POC5 PODN POFUT3 POGK POGLUT1 POLA2 POLN POLR1G POLR2C POLR3GL PON1 POU2AF1 POU2AF3 POU5F1 POU5F1B PPARG PPCDC PPDPF PPDPFL PPEF2 PPFIBP1 PPID PPM1E PPM1M PPM1N PPP1R13B PPP1R14A PPP1R1B PPP1R1C PPP1R36 PPP1R3A PPP1R3F PPP2R1B PPP2R3A PPP3R2 PPT2 PRAMEF11 PRAP1 PRB3 PRB4 PRDM1 PRDM11 PRDM14 PRDM5 PRDM9 PRELID2 PRELP PRG2 PRICKLE1 PRIMPOL PRKAG3 PRKCG PRKG2 PRLHR PRM1 PRMT2IP PRMT9 PROCA1 PROK1 PROSER2 PROSER3 PROX1 PRR12 PRR29 PRR32 PRR5 PRR9 PRSS1 PRSS12 PRSS3 PRSS37 PRSS58 PRX PRXL2C PSAT1 PSD4 PSG11 PSG3 PSG6 PSMB8 PSMB9 PSMF1 PTAFR PTBP1 PTCH2 PTGER3 PTGES3L PTGIS PTGR3 PTH1R PTPDC1 PTPN18 PTPN21 PTPN22 PTPN6 PTPRU PURG PXMP4 PYCARD PYGO2 PYHIN1 PYROXD2 QSOX1 R3HCC1L R3HDML RAB23 RAB30 RAB37 RAB38 RAB3B RAB3D RAB9B RABL6 RAD21L1 RAD9A RAI14 RALGPS2 RANBP17 RARRES2 RASA3 RASAL3 RASGRP4 RASL10B RASSF6 RASSF9 RBBP4 RBBP9 RBL1 RBMS2 RBMS3 RBMY1F RBMY1J RBP2 RBP5 RCOR2 RCSD1 RD3 RDH10 REC114 REG1A REG4 RELT REM1 RETNLB RFESD RFLNA RFX1 RGS18 RGS22 RGS6 RHD RHEX RHO RHOU RIBC1 RIC3 RIC8B RIGI RIMOC1 RIMS4 RIPK3 RIT1 RMP64 RNASE4 RNF133 RNF135 RNF150 RNF151 RNF212 RNF212B RNF215 RNF227 RNF24 RNF31 RNF39 RNPEPL1 ROBO4 ROPN1 ROPN1L ROR2 RP9 RPAIN RPGRIP1 RPH3AL RPP14 RPP25L RPRD2 RPS3A RPS6KA4 RREB1 RRM1 RRP7A RRS1 RSAD2 RTBDN RTF1 RTKN2 RTL9 RUNDC1 S100A1 S100A11 S100A13 S100A8 S100P S1PR2 SAA2-SAA4 SAA4 SAAL1 SACK1A SACK1F SAGE1 SALL4 SAMD13 SAMD15 SAMD9L SAP30BP SARM1 SARNP SAXO1 SAXO4 SBK1 SBSN SBSPON SCARA5 SCGB2A1 SCGB2B2 SCGB3A2 SCML2 SCN10A SCN7A SCP2D1 SCRG1 SCRN2 SDC1 SDK2 SDR16C5 SEBOX SEC13 SEC14L2 SEC14L3 SEMA5B SENP5 SEPTIN12 SERF2 SERHL2 SERPINA1 SERPINA2 SERPINA7 SERPINB10 SERPINB2 SERPINB4 SERPINF1 SERTAD1 SESN3 SF3A1 SFMBT1 SFRP2 SFRP5 SFTA2 SFXN1 SGCD SGO2 SH2D3C SH2D5 SH3BP1 SH3GLB2 SH3RF2 SH3TC1 SHB SHC4 SHH SHISA2 SHISA7 SHMT1 SHOC1 SHQ1 SIGLEC6 SIGLEC9 SIK1 SIRPD SKA2 SKA3 SLAMF7 SLC10A2 SLC10A7 SLC11A1 SLC14A2 SLC16A4 SLC16A9 SLC17A2 SLC1A5 SLC1A7 SLC22A14 SLC22A16 SLC22A31 SLC23A1 SLC23A3 SLC24A5 SLC25A17 SLC25A19 SLC25A30 SLC25A34 SLC26A2 SLC2A11 SLC2A12 SLC2A8 SLC2A9 SLC30A2 SLC30A6 SLC30A8 SLC31A1 SLC35B4 SLC35E1 SLC35F4 SLC35F5 SLC35F6 SLC37A2 SLC39A1 SLC39A8 SLC3A1 SLC41A2 SLC45A1 SLC45A3 SLC46A1 SLC47A2 SLC49A4 SLC4A11 SLC5A1 SLC5A12 SLC5A7 SLC5A8 SLC60A2 SLC67A1 SLC6A4 SLC7A13 SLC7A3 SLC7A6 SLC7A6OS SLITRK6 SLMAP SLN SLX4 SMCR8 SMG9 SMIM22 SMIM30 SMIM5 SMKR1 SMLR1 SMOX SMYD1 SNAPC4 SNAPIN SNCG SNRNP48 SNRPC SNRPD1 SNX1 SNX13 SNX21 SOAT2 SOHLH2 SOSTDC1 SOX17 SOX5 SOX6 SP6 SP8 SPACA3 SPACA9 SPANXA1 SPANXA2 SPATA12 SPATA13 SPATA16 SPATA18 SPATA31D1 SPATA31F1 SPATA31F3 SPATA31G1 SPATA4 SPATS1 SPC24 SPC25 SPCS3 SPDL1 SPEF2 SPEG SPIB SPICE1 SPINK13 SPINK4 SPINK5 SPIRE2 SPMIP5 SPN SPNS3 SPRY3 SPSB4 SPTY2D1 SPX SRL SS18 SSTR2 SSX2 SSX2B ST20-MTHFS ST3GAL1 ST6GALNAC4 STARD5 STARD8 STARD9 STAT1 STAT2 STEAP4 STK16 STK33 STOX1 STRA6 STRADA STRIT1 STUM SULT1E1 SULT2B1 SUN5 SUSD3 SUV39H1 SVEP1 SWT1 SYCE1 SYCE3 SYK SYNC SYNDIG1L SYNJ2BP SYNPO2L SYT6 SYTL1 SYTL3 SYTL5 TACR2 TAF6L TAF7L TAGLN2 TAL2 TAP1 TAS2R30 TAS2R7 TAS2R8 TAT TATDN2 TBC1D16 TBC1D25 TBCC TBCCD1 TBX10 TBX18 TBX19 TBX22 TBX3 TBX5 TC2N TCEAL9 TCEANC2 TCF21 TCL1A TCN1 TCP10L TCTN1 TCTN2 TDP1 TDRD10 TEAD4 TEKT1 TENT5A TEX101 TEX13A TEX264 TEX35 TEX44 TEX47 TEX51 TEX53 TFCP2L1 TFDP2 TFF1 TFR2 TGIF1 TGIF2LY TGM6 TGM7 THAP6 THAP8 THSD4 TICRR TIFA TIFAB TIGD7 TIGIT TIMM22 TIMM23B TIMM50 TIMP1 TINAG TIPE2 TKFC TKTL2 TLCD1 TLK2 TLR10 TLR6 TMC4 TMC5 TMC6 TMCO2 TMCO4 TMEM101 TMEM120B TMEM125 TMEM143 TMEM14B TMEM150A TMEM150C TMEM154 TMEM156 TMEM171 TMEM174 TMEM179 TMEM179B TMEM18 TMEM201 TMEM203 TMEM207 TMEM209 TMEM216 TMEM218 TMEM221 TMEM223 TMEM225B TMEM229B TMEM234 TMEM238 TMEM242 TMEM255B TMEM265 TMEM273 TMEM41A TMEM45B TMEM53 TMEM86A TMEM88 TMEM8B TMEM92 TMEM98 TMIGD3 TMOD4 TMPRSS11E TMPRSS3 TMSB15A TMT1B TMTC1 TNFAIP6 TNFRSF10A TNFRSF10D TNFRSF11A TNFRSF19 TNIP2 TNNI3 TNS2 TNS4 TNXB TOR3A TP53INP1 TP53INP2 TPBGL TPCN2 TPD52L3 TPRG1 TPST2 TPX2 TRABD2B TRAM1L1 TRAPPC2L TRARG1 TREM1 TRERF1 TRH TRIM10 TRIM15 TRIM29 TRIM31 TRIM35 TRIM39 TRIM4 TRIM50 TRIM55 TRIM61 TRIM67 TRIM69 TRIM7 TRMO TRMT10A TRMT61A TRNP1 TRPC7 TRPM6 TRPM7 TRPV2 TSACC TSHZ2 TSLIG1 TSLP TSNARE1 TSNAX TSPAN10 TSPAN12 TSPAN16 TSPAN18 TSPAN4 TSPO TSPO2 TSSK2 TSSK6 TTC29 TTC31 TTC32 TTC7A TTK TTLL11 TTLL12 TTLL2 TTLL9 TTN TTR TUT1 TWF1 TXLNB TXNDC12 TYW5 UBASH3B UBE2D4 UBE2E2 UBE2F UBE2T UBIAD1 UBLCP1 UBQLNL UBTD2 UBXN10 UCN UCN2 UCP3 UEVLD UGT1A1 UGT1A10 UGT1A3 UGT1A4 UGT1A5 UGT1A6 UGT1A7 UGT1A8 UGT1A9 ULK4 UNC13D UNC45A UNC45B UNC5B UNK UPK2 UPP2 UQCC1 USF3 USH1C USP13 USP28 USP37 USP49 USP5 USP51 UTP15 VAMP8 VASH1 VASN VCX2 VGLL2 VIL1 VIM VIT VN1R3 VPS25 VPS33A VPS33B VPS37D VRK1 VSIG1 VTI1A VWA5A WARS1 WARS2 WDCP WDR27 WDR3 WDR35 WDR5 WDR53 WDR77 WDR81 WDR86 WDR89 WDR93 WEE1 WFDC5 WFIKKN2 WIPF3 WIZ WNT16 WNT5B WNT7B WNT8A WSCD2 XAGE2 XDH XIAP XKRX XPO4 XPO7 XPR1 XRN1 XTBD1 YDJC ZACN ZBED2 ZBTB37 ZBTB41 ZBTB46 ZBTB7B ZBTB8A ZBTB9 ZC3H11D ZC3H7A ZC3HC1 ZCCHC14 ZCCHC3 ZCRB1 ZCWPW1 ZDBF2 ZFAND4 ZFAT ZFP30 ZFP57 ZFP82 ZFY ZFYVE19 ZFYVE21 ZGLP1 ZGRF1 ZIC3 ZKSCAN1 ZKSCAN7 ZMAT5 ZNF10 ZNF107 ZNF142 ZNF174 ZNF19 ZNF200 ZNF223 ZNF225 ZNF232 ZNF236 ZNF251 ZNF268 ZNF280A ZNF286A ZNF296 ZNF30 ZNF311 ZNF337 ZNF385D ZNF404 ZNF407 ZNF414 ZNF418 ZNF419 ZNF425 ZNF426 ZNF43 ZNF444 ZNF446 ZNF461 ZNF48 ZNF502 ZNF503 ZNF510 ZNF511 ZNF528 ZNF541 ZNF546 ZNF550 ZNF551 ZNF552 ZNF555 ZNF557 ZNF579 ZNF582 ZNF585A ZNF589 ZNF592 ZNF598 ZNF610 ZNF621 ZNF630 ZNF662 ZNF664-RFLNA ZNF672 ZNF678 ZNF681 ZNF683 ZNF689 ZNF691 ZNF7 ZNF707 ZNF71 ZNF747 ZNF75D ZNF765 ZNF780A ZNF785 ZNF789 ZNF800 ZNF814 ZNF823 ZNF830 ZNF835 ZNF839 ZNRF4 ZSCAN12 ZSCAN22 ZSCAN30 ZSCAN31 ZSWIM3 ZSWIM9 ZZEF1

Column: mmc2.xlsx-Table_S5-Unnamed_24
Genes (1584): AADAT AAGAB AASDH ABCB1 ABCB5 ABHD11 ABHD12B ABHD15 ABI3 ABL2 ABRACL ABTB3 ACBD5 ACOD1 ACOT4 ACSS2 ACTRT2 ACVRL1 ADAMTS6 ADAT2 ADCYAP1R1 ADGRA1 ADGRF1 ADGRF4 ADI1 ADPRH ADRB3 AGMAT AGO1 AGR2 AGR3 AGXT2 AIDA AIF1L AIFM3 AIG1 AIMP1 AK3 AK7 AKAP19 ALB ALDH1B1 ALG10 ALG2 ALPK1 ALPK2 AMDHD1 AMER2 ANAPC11 ANGPT4 ANGPTL3 ANKRD22 ANKRD23 ANKRD30A ANKRD40 ANKRD42 ANKRD55 ANKS4B ANLN ANO7 ANTXR2 ANXA2R APOB APOC2 AQP2 AQP4 ARC ARF6 ARHGAP11B ARHGAP24 ARHGAP27 ARHGAP28 ARHGEF25 ARHGEF26 ARHGEF39 ARL6IP6 ARL9 ARMC12 ARMC3 ARMH1 ASAH2B ASB5 ASCL5 ASPDH ASXL3 ATAD3B ATF3 ATP13A5 ATP6V0A4 ATP6V0B ATXN3 B3GALT2 B3GALT5 B3GAT2 B3GLCT B3GNT7 BAG2 BAIAP2L1 BANF2 BANP BARD1 BARHL1 BBS1 BBS4 BCL2L12 BCL7A BDKRB2 BEND3 BFSP2 BICDL2 BIK BNC2 BOC BOK BPIFA2 BPIFB2 BTBD17 BTLA BTN3A2 BTN3A3 C10orf53 C10orf71 C11orf96 C12orf42 C12orf57 C12orf60 C12orf76 C15orf40 C18orf32 C19orf25 C19orf44 C1GALT1C1L C1QA C1QTNF1 C1QTNF4 C1QTNF5 C1QTNF7 C1RL C1orf116 C1orf122 C1orf226 C1orf94 C20orf141 C20orf144 C20orf173 C20orf96 C21orf91 C2CD4A C3orf49 C4orf17 C4orf46 C5orf34 C6 C6orf52 C6orf58 C8orf48 C8orf88 C9orf152 CA5B CACNA2D4 CALHM5 CALU CAPN13 CAPSL CARD6 CARMIL3 CARNS1 CASP14 CATSPERE CBLN3 CBX3 CC2D1B CC2D2A CC2D2B CCDC138 CCDC163 CCDC180 CCDC182 CCDC191 CCDC198 CCDC54 CCDC61 CCDC70 CCDC8 CCDC80 CCDC88B CCDC88C CCER1 CCL26 CCL28 CCNB3 CCSER1 CD163L1 CD180 CD226 CD27 CD276 CD48 CD9 CDC42EP3 CDCA2 CDCA5 CDCA7L CDH17 CDH24 CDH26 CDIN1 CDK12 CDK6 CDKL1 CDKN2C CDON CDRT15 CENPH CENPW CEP128 CEP152 CEP19 CEP78 CEP97 CERCAM CES1 CFAP184 CFAP206 CFAP210 CFAP221 CFAP276 CFAP300 CFAP418 CFAP44 CFAP52 CFAP73 CFAP90 CFAP96 CFAP97D1 CFC1 CFL2 CGGBP1 CGNL1 CGRRF1 CHD1 CHI3L1 CHI3L2 CHID1 CHRNA6 CHRNA9 CHST12 CHST13 CHST14 CHST5 CIB4 CIDEB CIMAP1A CIMIP2B CIP2A CKAP2L CLDN11 CLDN7 CLEC2D CLEC4E CLEC4M CLIC5 CLIC6 CLPB CLPX CLSPN CMTM1 CMTM2 CMTM4 CMTM7 CMYA5 CNDP1 CNN2 CNN3 CNTNAP4 COBLL1 COIL COL4A6 COMMD5 COMTD1 COQ8B CORIN COX14 COX19 COX20 COX4I2 COX7B2 CPA5 CPNE8 CR1L CRB2 CREB3L3 CRIP3 CRLS1 CSGALNACT2 CSN3 CST11 CST5 CST9 CST9L CWC15 CWF19L1 CXCL14 CXCL17 CXCL9 CXXC4 CXXC5 CXorf38 CXorf51A CXorf51B CYB561D1 CYB5D2 CYGB CYLC1 CYP1A2 CYP2B6 CYP2F1 CYP4A11 CYP4Z1 CYP8B1 CYSLTR1 CYSLTR2 DAW1 DBNDD2 DCAF12 DCAF13 DCDC2B DCUN1D3 DDI1 DDIT4L DDX19B DDX60L DEFA5 DEFB118 DEFB119 DEFB132 DENND6B DEPDC1 DERL3 DESI2 DIPK2A DISP2 DISP3 DLK1 DLL1 DLX3 DMAC2L DMRT2 DNAAF10 DNAAF19 DNAAF6 DNAH10 DNAH12 DNAH14 DNAH5 DNAH6 DNAI3 DNAJC14 DNAJC16 DNAJC22 DNAJC25 DNAJC5B DOCK8 DOK3 DPEP2NB DPP9 DPPA2 DPPA5 DQX1 DRAM2 DRC1 DRC7 DRD3 DTWD2 DTX3L DUOXA1 DUSP23 DYDC2 DYNLRB2 E2F2 E2F7 EARS2 EBF1 ECRG4 ECT2 EDC3 EDIL3 EEF1A1 EEF1AKMT4 EFCAB10 EGFLAM EGLN1 EGR1 EIF2A EIF2AK2 EIF2D ELAPOR1 ELMOD2 ELOVL6 EMB EMILIN3 EN2 ENDOV ENHO ENPP1 ENPP2 ENPP3 ENTPD5 ENY2 EPC1 EPHA8 EPSTI1 EQTN ERBB3 ERFE ERI1 ERICH6 ERLN ERMN ERP27 ESCO2 ETFRF1 ETNPPL ETS1 EVC EVI2A EXD2 EXD3 EXO5 EXOC5 EXOSC3 FABP7 FAM107B FAM163A FAM167A FAM178B FAM186B FAM187B FAM194C FAM20A FAM217A FAM219B FAM221B FAM24A FAM3D FAM53A FAM78A FAM78B FAM81B FANCD2 FANCM FANK1 FAU FBN3 FBXL6 FBXO25 FBXO27 FBXO36 FBXO44 FBXO5 FBXW10 FCHO2 FCHSD1 FCRL2 FCRLA FDCSP FEM1A FGF4 FGFBP1 FGFR1 FIBCD1 FIGN FIS1 FIZ1 FKBP5 FKBPL FLACC1 FLVCR2 FLYWCH1 FLYWCH2 FMNL2 FMNL3 FMO2 FNDC3A FNDC7 FNTA FOS FOXN2 FOXN3 FOXP3 FOXP4 FRG2 FRMD3 FRMPD4 FSCB FSIP2 FTHL17 FUCA2 FXYD1 FXYD4 FZD2 GABRR3 GADD45B GALNT15 GALNT2 GALNT4 GALNT5 GALP GALR1 GARIN1B GATA5 GATAD2A GBGT1 GBP1 GBP3 GBP4 GCG GCNT2 GCSAM GDF11 GDI2 GEN1 GFI1B GFRA3 GGCX GGN GGT6 GHDC GHRL GHSR GIGYF1 GIMAP8 GJA3 GJD4 GKN2 GLDN GLT1D1 GLTP GLYCTK GMDS GMEB1 GNA13 GNB4 GNLY GPAT2 GPHRA GPIHBP1 GPR108 GPR15 GPR160 GPR173 GPR180 GPR32 GPR61 GPR68 GPR84 GPRC5A GPRIN3 GPX8 GRIP1 GRPEL2 GSDMC GSTA1 GSTO2 GSTT4 GTSF1 GTSF1L GUCA1C GYPB H1-7 H3-3B H3C8 HACD3 HAPLN1 HARBI1 HAS3 HAUS6 HBA1 HBA2 HBB HBD HBE1 HBG2 HDAC10 HELLS HEMGN HEPACAM HEPN1 HHATL HINT2 HINT3 HIPK2 HIVEP3 HKDC1 HLA-A HLA-B HLA-DOA HLA-F HLA-G HLX HMGB4 HNRNPUL2 HORMAD2 HOXC9 HR HS3ST5 HSD11B1L HSFY1 HSFY2 HSPB9 HTD2 HTRA3 HVCN1 HYCC1 HYKK ICOSLG IFI27 IFIT2 IFIT3 IFITM1 IFTAP IGFBPL1 IGFL1 IGFL2 IGSF10 IGSF22 IGSF5 IGSF9 IL20 IL22RA2 IL2RA IL36B ILDR1 IMPG2 ING5 INIP INPP4B INSM2 INTS6L IPO11 IQCF2 IQCF5 IQCH IQCK IQGAP3 IRAG1 IRF1 IRF2BP1 IRGQ ISG15 ITCH ITGB8 ITPRIPL1 ITPRIPL2 IZUMO2 JAZF1 JMJD4 KATNIP KBTBD12 KCNC4 KCNE1 KCNE3 KCNJ10 KCNJ11 KCNJ15 KCNK16 KCNK17 KCNK3 KCNRG KCNU1 KCP KCTD3 KDM4D KDM7A KDM8 KHDC3L KIAA1210 KIAA1958 KIF19 KIF3B KIF5A KLC4 KLF16 KLHL18 KLHL31 KLHL41 KLHL5 KLK15 KLK3 KLK9 KMT5A KMT5C KNSTRN KRABD1 KREMEN1 KRT222 KRT24 KRT25 KRT82 KRT84 KRTAP19-3 KRTAP4-1 KRTAP4-12 KRTAP4-2 KRTAP4-6 KRTAP4-8 KRTAP9-3 KRTAP9-4 KRTAP9-8 KRTCAP3 KRTDAP L3MBTL2 LAMP3 LAMTOR1 LANCL3 LAP3 LARGE2 LASP1NB LCAT LCN1 LCN10 LCN8 LEMD1 LENG1 LGALS14 LGR6 LHX4 LIAT1 LIPH LIX1 LIX1L LMCD1 LMLN LOC102723475 LOC400499 LOC728743 LOXHD1 LPIN3 LRCH1 LRFN1 LRG1 LRR1 LRRC14B LRRC27 LRRC31 LRRC3B LRRC4 LRRC45 LRRC74A LRRC75A LSM10 LTAP1 LTF LUM LY6G6C LY9 LYLDT1 LYPD4 LYPD5 LYPD6B LYRM2 LYSMD1 LYZL2 LYZL4 MACF1 MAGEA4 MAJIN MAMDC4 MANEAL MAP3K13 MAP3K7CL MAPK15 MARCHF4 MARCHF9 MARVELD1 MARVELD2 MARVELD3 MAS1L MATN3 MCEMP1 MCM8 MCOLN3 MCU MDH1B MECR MED1 MED10 MED11 MED17 MEDAG MEFV MEIOB METRNL MFRP MFSD11 MFSD2A MFSD8 MGST1 MICB MICOS10 MICOS13 MIEF2 MIMS2 MIS18BP1 MISFA MIX23 MLKL MMAA MMGT1 MMP17 MMP28 MOB3C MOGAT2 MON1A MORN2 MORN5 MOV10 MPEG1 MPLKIP MPV17L2 MROH2B MRPL14 MRPL36 MRPL50 MRPL52 MT1X MTFP1 MTG2 MTURN MUC12 MUC13 MX1 MXRA8 MYCT1 MYEOV MYH7B MYL2 MYLK MYLK2 MYO3B MYO7B MYOCD MYORG MYPN NAA20 NAA25 NABP1 NAPSA NAT1 NAT9 NCBP3 NDFIP2 NDOR1 NDUFAF2 NDUFAF5 NDUFAF6 NDUFAF8 NEURL1B NEURL2 NFIA NFIC NFKBID NFKBIZ NIBAN3 NIP7 NIPAL3 NKIRAS1 NLRC3 NLRC4 NLRP2B NMD3 NMI NMRAL1 NMUR2 NOBOX NOC3L NOD1 NODAL NOG NOL6 NOP9 NPFFR2 NPL NR2E3 NR4A3 NR6A1 NRBP2 NRIP3 NRK NRL NRM NSMCE2 NT5DC1 NTF3 NTM NTNG1 NUDT10 NUDT22 NUDT6 NUP37 NUTM1 NUTM2F NXF3 NXPE3 OCIAD2 ODAD4 OGFRL1 OLIG1 OPALIN OPN4 OPTC OR14J1 OR2A7 OR2B3 OR2H1 OR4F21 OR51B4 OR51B5 OR51B6 OR51E1 OR51I1 OR51I2 OR51M1 OR52D1 OR5V1 OR6B1 ORC4 ORMDL1 ORMDL2 OSM OST4 OTUB2 OTUD5 OTUD7B OTX1 P2RX2 P3R3URF P4HA3 PABIR1 PABPC1L PAIP2 PALM3 PAPOLG PAQR5 PAQR8 PARP10 PARP11 PARP14 PARVG PASD1 PATE2 PATL2 PAWR PAX7 PBRM1 PBX4 PCDHB13 PCDHB4 PCDHB8 PCED1A PCED1B PCP4L1 PCSK4 PCSK5 PDE10A PDGFA PDLIM3 PDPN PDRG1 PET100 PEX26 PFN4 PGBD3 PGM2 PGR PHACTR3 PHAX PHETA1 PHLDB2 PHPT1 PHRF1 PHYHIPL PI15 PID1 PIGH PIK3AP1 PIK3CG PINX1 PIP4K2A PIRT PIWIL4 PKD1L2 PKDCC PLA2G12A PLA2G12B PLA2G2C PLAAT3 PLAAT4 PLAC8L1 PLBD1 PLEKHF2 PLEKHG4 PLEKHH1 PLEKHH2 PLEKHM3 PM20D1 PMP2 PNPLA5 POC1A POC1B-GALNT4 POLK POLR1G POLR3GL POLR3K POU2AF3 PPARGC1B PPEF2 PPFIBP1 PPM1E PPM1M PPM1N PPP1CB PPP1R13B PPP1R14A PPP1R16A PPP1R17 PPP1R1B PPP1R1C PPP1R36 PPP3R2 PPTC7 PRAC1 PRAC2 PRCD PRDM11 PRDX5 PRF1 PRH2 PRICKLE1 PRIMPOL PRKRIP1 PRLHR PRMT2 PROCA1 PROSER2 PRPS2 PRR18 PRR29 PRR32 PRRG4 PRSS37 PRSS54 PRSS58 PRXL2A PRXL2C PSAT1 PSMB9 PTGES3 PTPRG PTPRU PYCARD PYGO2 PYHIN1 QDPR R3HDML RAB18 RAB23 RAB39B RAB3D RAB4B RAD51AP1 RAPSN RASGRP4 RASSF3 RBAK-RBAKDN RBL1 RBM46 RBP2 RBP5 RC3H2 RCCD1 RD3 RDH10 REG1A REM2 RERG RETNLB RFESD RFLNA RGL3 RGMA RGS22 RGS6 RHD RHEX RHOA RHOBTB3 RHOJ RHOU RIC8B RILP RIMBP3B RIMBP3C RIMKLA RIMOC1 RIPK3 RNASE11 RNF125 RNF141 RNF146 RNF148 RNF151 RNF212 RNF227 RNF31 RNF7 ROMO1 ROPN1L RP1 RPAIN RPL11 RPL17-C18orf32 RPL23 RPL28 RPL30 RPS13 RPS3A RPS5 RPS7 RSBN1L RTBDN RTF1 RTL9 RTN4RL2 RUNDC1 S100A13 S100A8 S100P S1PR2 SAAL1 SACK1A SALL4 SAMD13 SAMD15 SAMD9L SARNP SAXO1 SAYSD1 SBSN SCARB2 SCGB3A2 SCN3A SCOC SCP2D1 SCRG1 SCRT1 SCUBE3 SDHAF4 SDK2 SEC14L3 SECTM1 SELENOP SELENOS SEMA5B SEMA7A SEPTIN2 SERF2 SERPINF1 SETD9 SF3B6 SFRP2 SFT2D2 SFT2D3 SGO2 SH2D5 SH3BP5L SH3PXD2B SH3RF3 SHB SHE SHH SHISA3 SHISA9 SHLD2 SHOC1 SHROOM3 SIK1 SIN3A SIRPD SKA2 SKI SLAMF1 SLAMF7 SLC16A4 SLC16A9 SLC19A3 SLC1A7 SLC22A16 SLC22A23 SLC22A31 SLC22A9 SLC23A1 SLC24A2 SLC24A5 SLC25A18 SLC25A19 SLC25A20 SLC25A25 SLC25A26 SLC25A3 SLC25A34 SLC26A2 SLC26A8 SLC27A1 SLC30A2 SLC30A6 SLC30A8 SLC31A1 SLC35D4 SLC35F5 SLC35G1 SLC39A11 SLC39A8 SLC41A2 SLC45A3 SLC46A2 SLC47A2 SLC4A9 SLC5A1 SLC5A12 SLC60A2 SLC67A1 SLN SMARCAD1 SMCO3 SMG9 SMIM15 SMIM20 SMIM30 SMLR1 SMOC1 SMTNL1 SMURF2 SMYD1 SNRNP48 SNX18 SORBS1 SORT1 SOST SOSTDC1 SOX17 SOX2 SOX5 SOX6 SOX8 SP6 SP8 SPACA3 SPATA12 SPATA16 SPATA18 SPATA31D1 SPATA31F3 SPATA31H1 SPATA4 SPATA9 SPATS1 SPEF2 SPHKAP SPINK13 SPMIP3 SPMIP5 SPOCK3 SPPL2C SPRR2G SPRR3 SPRYD3 SPSB4 SPTLC3 SPX SRP14 ST3GAL1 ST3GAL3 STAC2 STARD4 STARD7 STARD8 STARD9 STAT1 STAT2 STC1 STEAP4 STMP1 STON2 STOX1 STRBP STRIP2 STRIT1 STUM STYX SV2C SVEP1 SWSAP1 SWT1 SYCE1 SYCE3 SYCP2L SYNJ2BP SYT6 SYTL3 SYTL5 TAL2 TAOK1 TAP1 TAS2R30 TAS2R4 TAS2R8 TBC1D22B TBC1D26 TBCK TBX18 TBX22 TBX3 TBX5 TC2N TCEAL8 TCEANC2 TCTN2 TDRD10 TEAD2 TEF TEKT1 TEP1 TEX11 TEX26 TEX38 TEX44 TEX51 TEX53 TF TGIF1 TGIF2LY TGM6 THEM5 THNSL1 TIGD7 TIGIT TIMM23B TIMM50 TIMMDC1 TIMP2 TINAG TIPE2 TKFC TLCD1 TLR10 TLR6 TM4SF5 TM6SF2 TM7SF3 TMBIM4 TMC4 TMC6 TMCO2 TMCO4 TMEM100 TMEM106B TMEM120B TMEM125 TMEM126A TMEM128 TMEM139 TMEM143 TMEM144 TMEM14B TMEM150C TMEM156 TMEM174 TMEM18 TMEM200C TMEM201 TMEM213 TMEM216 TMEM220 TMEM225B TMEM229B TMEM230 TMEM234 TMEM238L TMEM255B TMEM31 TMEM37 TMEM38B TMEM41A TMEM54 TMEM86A TMEM92 TMEM98 TMPRSS3 TMTC4 TNFRSF10A TNFRSF19 TNFRSF9 TNFSF14 TNFSF15 TOR4A TOX3 TP53INP1 TPBGL TPCN2 TPK1 TPRG1 TRAF4 TRAPPC5 TRARG1 TRIM31 TRIM35 TRIM39 TRIM41 TRIM42 TRIM46 TRIM59 TRIM63 TRIM69 TRIM71 TRIR TRMT10A TRNP1 TRPC5OS TRPC7 TRUB2 TSLIG1 TSPAN10 TSPAN18 TTBK1 TTC21A TTC32 TTC5 TTC7A TTLL12 TTLL2 TTLL6 TTLL9 TTPAL TTR TTYH2 TWF1 TXLNB TXNDC12 TXNDC2 TXNIP TYW5 UBASH3B UBE3B UBLCP1 UBXN10 UCN2 UEVLD UGGT1 UGT8 ULBP3 UNK UQCC6 USP13 USP16 USP28 USP37 USP54 UTP23 VCX2 VIL1 VMA22 VN1R3 VPS25 VRK1 VSIG1 VSIG2 VWA5B2 WAC WARS1 WARS2 WASHC1 WDR35 WDR5 WDR86 WFDC5 WFIKKN2 WIPF3 WNT10B WNT8A WWC3 XAGE2 XAGE3 XIAP XIRP1 XKRX XPO4 XRN1 XRN2 YDJC ZBED3 ZBED8L ZBTB47 ZBTB7B ZBTB7C ZBTB8A ZBTB9 ZC3H12B ZCCHC12 ZCCHC3 ZCRB1 ZDHHC19 ZFAT ZFP1 ZFP30 ZFP57 ZFP82 ZFY ZFYVE19 ZFYVE21 ZFYVE28 ZKSCAN7 ZMAT2 ZNF18 ZNF19 ZNF224 ZNF257 ZNF283 ZNF284 ZNF286A ZNF311 ZNF343 ZNF385A ZNF385C ZNF385D ZNF414 ZNF418 ZNF425 ZNF43 ZNF438 ZNF445 ZNF446 ZNF449 ZNF461 ZNF503 ZNF510 ZNF512 ZNF518A ZNF527 ZNF541 ZNF546 ZNF552 ZNF555 ZNF557 ZNF566 ZNF582 ZNF585B ZNF616 ZNF621 ZNF630 ZNF653 ZNF655 ZNF662 ZNF664 ZNF664-RFLNA ZNF668 ZNF696 ZNF704 ZNF707 ZNF717 ZNF765 ZNF780A ZNF800 ZNF814 ZNF823 ZNF830 ZNF835 ZNF837 ZNF865 ZP1 ZSCAN12 ZSCAN22 ZSWIM3 ZSWIM9
